Source: Rummagene, which extracts columns of genes from supplementary tables. Genes are given as human symbols even where the study used another organism, and not in the table's order.

Genes (10): ACTB, CCL2, CXCL10, CXCL11, CXCL9, IFIT1, IL6, ISG15, OAS3, RPLP0
Column: 44319_2024_Article_216.nxml-Table_1-Target

Paper: PMC11387833
